Paper: PMC3990360
Gene lists read by software from the paper's tables and supplementary files (Rummagene). Names were converted to human gene symbols, whatever the organism studied; row order is not kept.

Column: v1.xml-Table_2-Unnamed_4
Genes (59): DLX2, HNF4G, SLC4A7, OSR1, ANKRD16, DNAJC1, CDYL2, FGF3, RAB3C, TOX3, ZMIZ1, MDM4, CCND1, SNX32, FOXQ1, LSP1, POU5F1B, ESR1, PTHLH, TET2, PEX14, RAD51B, NTN4, TGFBR2, TCF7L2, ZNF365, CCDC88C, NRIP1, PAX9, TBX3, DUSP4, CASP8, CDCA7, RANBP9, FGFR2, ADAM29, BARX2, AQP4, SYT6, PDE4D, FTO, ATF7IP, ITPR1, EBF1, KCNN4, ARHGEF5, CHST9, EMID1, LGR6, MRPS30, TERT, TNS1, TNP1, MAP3K1, KLF4, STXBP4, ELL, MLLT10, TENT5A
